Paper: PMC4682209
Source: Rummagene, which extracts columns of genes from supplementary tables. Genes are given as human symbols even where the study used another organism, and not in the table's order.

Column: mmc2.xlsx-Sheet1-Unnamed_2
Caption: analysis identified a significant overrepresentation of the aforementioned KEGG gene clusters in all HLCs (**Table S3**)  Table S3. Selected Gene Clusters, Related to Figure 7
Genes (64): ADH1A, AHR, APOH, ATF3, AURKA, C3, CCN2, CCNA2, CCNB1, CCNB2, CCND2, CCNE1, CDK1, CDX2, CEBPB, CEBPD, CFI, COL4A2, COL5A1, CYP2C8, CYP2C9, CYP2E1, CYP3A4, CYP7A1, E2F5, E2F7, E2F8, F2, FGL1, FOS, FOSB, FOXA2, FOXM1, FOXQ1, GATA3, HES4, HP, ID3, ITGA2, ITGAV, ITGB6, JUN, JUNB, JUND, KLF5, LIN28A, LIN9, MCM10, MCM7, MKI67, MMP13, MSX1, MSX2, NR4A2, PCNA, PLG, POU3F2, SALL2, SOX11, SOX4, TF, TIMP1, TWIST1, UGT2B15
